Paper: PMC5390115 (part 38 of 38)
Source: Rummagene, which extracts columns of genes from supplementary tables. Genes are given as human symbols even where the study used another organism, and not in the table's order.

Column: mmc3.xlsx-DE_Lists_Exp_2-Unnamed_27
Genes (2230): A2M, A4GALT, ABCA2, ABCA3, ABCA4, ABCA5, ABCA6, ABCA8, ABCB1, ABCB9, ABCC3, ABCG1, ABCG2, ABHD14A, ABHD14B, ABI3, ABI3BP, ABL2, ABLIM3, ABTB1, ACADS, ACAT1, ACE, ACKR3, ACOT9, ACOX3, ACP2, ACP5, ACSF2, ACSL5, ACSS1, ACTA2, ACVRL1, ACYP2, ADA, ADAM15, ADAM17, ADAM19, ADAM9, ADAMTS1, ADAMTS18, ADAMTS4, ADAMTS6, ADAMTS9, ADAMTSL1, ADCY4, ADGRA2, ADGRF5, ADGRG1, ADGRG6, ADGRL4, ADHFE1, ADIRF, ADM5, ADORA2A, ADORA2B, ADORA3, ADPRH, ADRB2, AFAP1, AFAP1L1, AGAP3, AGFG2, AGPAT3, AHNAK, AHNAK2, AHR, AHRR, AIP, AK1, AK3, AKAP12, AKIP1, AKT3, ALDH1A1, ALDH1A2, ALDH2, ALDH3B1, ALKBH3, ALPK1, ALS2CL, ALX1, AMDHD2, AMFR, AMIGO2, ANGPT2, ANGPTL2, ANGPTL4, ANKAR, ANKH, ANKRD1, ANKRD13D, ANKRD36, ANKRD44, ANKRD55, ANPEP, ANTXR2, ANXA1, ANXA2, ANXA2R, ANXA3, ANXA4, ANXA5, ANXA6, AP1B1, AP1S1, AP5B1, APBB1, APLN, APLNR, APLP2, APOBEC3G, APOD, APOL1, APOL2, APOL3, APOL6, APOLD1, APP, APPBP2, AQP1, ARB2A, ARFGAP3, ARFRP1, ARHGAP10, ARHGAP18, ARHGAP20, ARHGAP24, ARHGAP27, ARHGAP29, ARHGAP31, ARHGDIB, ARHGEF12, ARHGEF15, ARHGEF17, ARHGEF28, ARHGEF3, ARHGEF37, ARID5A, ARID5B, ARL15, ARL2BP, ARL4A, ARL6IP4, ARL6IP5, ARMCX3, ARPC1B, ARPC3, ARPC5, ARRB1, ARRDC2, ARRDC3, ARSA, ARSD, ARSG, ARSJ, ARSL, ART4, ASAP2, ASB8, ASB9, ASGR1, ASL, ASPH, ASRGL1, ATF6, ATF6B, ATG4A, ATG7, ATL3, ATOH8, ATOSA, ATOSB, ATOX1, ATP10D, ATP2B4, ATP5F1E, ATP6AP1, ATP6V0D1, ATP6V0E1, ATP7A, ATP8B1, ATP9A, ATXN1, B2M, B3GALNT1, B3GALT4, B3GAT3, B3GNT5, B3GNT8, B4GALT1, B4GALT7, BAALC, BACE1, BACE2, BAD, BAG3, BAHCC1, BAZ1A, BBS2, BCAP29, BCAR3, BCL3, BCL6B, BCL7C, BCORL1, BEND7, BFSP1, BGN, BHLHE40, BIRC3, BLVRA, BLVRB, BMERB1, BMP1, BMP2, BMP4, BMP6, BMPER, BMPR2, BMX, BNC1, BOLA1, BORCS6, BORCS7, BORCS8, BRI3, BST1, BST2, BTBD19, BTBD6, BTG1, BTG2, BTN3A1, BTN3A2, BTN3A3, C1GALT1C1, C1QTNF5, C1QTNF6, C1RL, C1orf115, C1orf54, C2CD2L, C4orf33, C5, C5orf24, C5orf63, C6orf89, C7orf25, C8orf48, CABCOCO1, CACNB3, CALCOCO1, CALCOCO2, CALCRL, CALHM2, CALHM5, CALR, CAMK1, CAMK2D, CANT1, CAPN1, CAPN2, CAPNS1, CAPZA2, CARD10, CARD16, CARD6, CARD8, CASP1, CASP12, CASP4, CASP7, CAST, CASTOR1, CAT, CAV1, CAV2, CAVIN1, CAVIN2, CBR3, CCDC107, CCDC126, CCDC149, CCDC159, CCDC167, CCDC191, CCDC22, CCDC50, CCDC68, CCDC71L, CCDC80, CCDC85A, CCDC90B, CCDC92, CCDC9B, CCL14, CCL2, CCL20, CCM2, CCM2L, CCN1, CCN2, CCND3, CCNG2, CCPG1, CCRL2, CCSER2, CD109, CD151, CD163L1, CD274, CD28, CD302, CD34, CD40, CD44, CD47, CD55, CD58, CD59, CD63, CD68, CD82, CD9, CD93, CD99, CD99L2, CDC25B, CDC37, CDC42EP1, CDC42EP3, CDC42EP4, CDC42EP5, CDC50A, CDH13, CDH5, CDK19, CDKL1, CDKN1A, CDKN2B, CDKN2C, CDYL2, CEACAM1, CEACAM21, CEP112, CEP164, CEP89, CERCAM, CES2, CFAP184, CFAP36, CFAP45, CFAP58, CFB, CFH, CFI, CFL2, CFP, CH25H, CHADL, CHCHD2, CHD3, CHIC2, CHMP2A, CHMP3, CHMP4A, CHMP4B, CHMP6, CHN2, CHPF2, CHST1, CHST11, CHST15, CHSY3, CIB1, CIDEB, CKAP4, CKLF, CLBA1, CLCF1, CLDN11, CLDN14, CLDN5, CLEC10A, CLEC14A, CLEC1A, CLEC2B, CLEC3B, CLIC1, CLIP1, CLIP4, CLK3, CLMB, CLN5, CLSTN3, CLTB, CLU, CMKLR1, CMPK1, CMTM3, CMTM8, CNKSR3, CNPY4, CNRIP1, CNTNAP1, CNTNAP3, CNTNAP3B, COBLL1, COL12A1, COL13A1, COL17A1, COL18A1, COL3A1, COL4A1, COL4A2, COL4A5, COL5A1, COL5A2, COL8A1, COLEC10, COLEC12, COLGALT1, COMMD3, COMMD3-BMI1, COMMD8, COMMD9, COMT, COPZ2, CORO1B, CORO1C, CORO6, CORO7, COX7A1, CPA3, CPEB2, CPLANE2, CPLX1, CPNE2, CPNE5, CPNE8, CPPED1, CPQ, CPT1A, CRACDL, CRACR2A, CRAT, CREB5, CREBRF, CREG2, CRELD1, CRHBP, CRIM1, CRIP2, CROT, CRTAC1, CRTC3, CRYL1, CRYZL1, CSF1, CSF2RB, CSGALNACT1, CSGALNACT2, CSRNP1, CSRP1, CST3, CSTB, CTBS, CTDSP1, CTHRC1, CTIF, CTSA, CTSB, CTSD, CTSF, CTSK, CTSL, CTSO, CTSS, CTSZ, CTTNBP2NL, CUBN, CUEDC1, CUEDC2, CUL7, CUL9, CXCL1, CXCL2, CXCL8, CXCR4, CYB561A3, CYB5D2, CYB5R1, CYB5R3, CYBRD1, CYP1A1, CYP27A1, CYP2U1, CYRIA, CYSTM1, CYTH1, DAB2, DACH1, DAP, DAZAP2, DBNL, DCAF6, DCBLD1, DCHS1, DCLK2, DCN, DCTN2, DCTN3, DCUN1D3, DDAH2, DDB2, DDIT3, DDIT4, DDIT4L, DDR2, DDX60, DDX60L, DEAF1, DECR1, DECR2, DEGS1, DEMA1, DENND3, DENND4A, DENND6B, DEPP1, DGKA, DGKQ, DGLUCY, DHH, DHRS3, DHRS7B, DHX32, DIPK1B, DIPK2B, DIRAS3, DISC1, DISP2, DIXDC1, DKK1, DKK2, DKK3, DLC1, DLL1, DLL4, DMTN, DNAAF9, DNAH1, DNAI4, DNAJA4, DNAJB4, DNAJB9, DNAJC1, DNAJC15, DNAJC3, DNAL4, DNASE1L1, DNASE2, DNPH1, DOCK10, DOCK4, DOCK6, DOCK8, DOCK9, DPP4, DPP7, DPY19L1, DPYD, DPYSL4, DRAM1, DRC4, DTNBP1, DUSP1, DUSP10, DUSP18, DUSP22, DUSP23, DUSP3, DUSP4, DYNC1I2, DYNLT2B, DYNLT3, DYNLT5, DYRK4, DYSF, ECE1, ECM1, ECSCR, EDEM1, EDEM2, EDN1, EEF1AKMT1, EFCAB14, EFCAB7, EFEMP1, EFEMP2, EFHD2, EFNA1, EFNB1, EFNB2, EGFL7, EGLN1, EHBP1L1, EHD1, EHD2, EHD4, EHHADH, EIF2B2, ELF1, ELF4, ELK3, ELK4, ELMO1, ELMOD1, ELOVL1, EMC3, EMCN, EML1, EML3, EMP1, EMP3, ENDOD1, ENDOU, ENDOV, ENG, ENTPD1, EOGT, EOLA1, EPAS1, EPB41L3, EPB41L4A, EPHA2, EPHA4, EPHB2, EPHB4, EPHX4, EPOR, EPS8, ERAP1, ERAP2, ERG, ERMAP, ERN1, ESAM, ESM1, ESR2, ETFB, ETHE1, ETS1, EVA1A, EVA1B, EVA1C, EVC, EVI2B, EXD3, EXOC3L1, EXOC6, EXT2, F2R, F2RL2, FABP4, FAHD1, FAM107A, FAM107B, FAM110D, FAM114A1, FAM114A2, FAM124B, FAM161B, FAM167B, FAM174A, FAM219A, FAM241A, FAM3A, FAM43A, FAM50A, FAM78A, FAM89A, FAM89B, FANK1, FAS, FAT4, FBLIM1, FBLN7, FBN1, FBN2, FBRS, FBXL13, FBXL17, FBXL2, FBXL3, FBXO25, FBXO4, FBXW5, FCGRT, FCHO2, FCHSD2, FCN3, FCSK, FDXR, FERMT3, FES, FEZ1, FEZ2, FGD5, FGF5, FHIP2B, FILIP1, FILIP1L, FIS1, FKBP1A, FKBP7, FKBP9, FLI1, FLNB, FLNC, FLOT1, FLRT2, FLT4, FLYWCH2, FMNL3, FN1, FNDC3B, FNDC4, FOSL1, FOSL2, FOXC1, FOXC2, FOXF1, FOXP1, FPGT, FRMD3, FRMD4A, FRMD4B, FRMD6, FRMD8, FRY, FTH1, FTL, FUCA1, FURIN, FUT8, FYCO1, FZD4, FZD6, G6PD, GAA, GAB2, GAB3, GABARAP, GABBR2, GADD45A, GADD45B, GALE, GALNS, GALNT10, GALNT4, GAS2L1, GAS6, GASK1B, GATA2, GATA3, GATA6, GBA1, GBE1, GBGT1, GBP1, GBP2, GBP3, GCM1, GCNT1, GCOM1, GDF15, GDPD5, GGT5, GHDC, GIMAP1, GIMAP1-GIMAP5, GIMAP2, GIMAP4, GIMAP5, GIMAP6, GIMAP7, GIMAP8, GINM1, GIPC1, GIPC2, GIPC3, GIT2, GJA4, GJA5, GLB1, GLB1L, GLCE, GLIPR1, GLIPR2, GLIS3, GLMP, GMFG, GMPR, GNA14, GNAI1, GNAI2, GNB2, GNB4, GNG11, GNG12, GNPTG, GNS, GOLGA7B, GP6, GPATCH11, GPD1L, GPER1, GPR108, GPR137B, GPR143, GPR146, GPR162, GPR4, GPR75-ASB3, GPRC5A, GPX1, GPX4, GPX7, GRAMD1C, GRAP, GRAPL, GRB10, GRK5, GRN, GSAP, GSDMD, GSDME, GSN, GSTK1, GSTM3, GSTO1, GSTT2, GSTT2B, GTF2IRD2, GUCY1A1, GUK1, GYG1, H1-0, H2AC18, H2AC19, H2AJ, H2BC12, H3C13, H6PD, HADHB, HAGH, HBEGF, HBP1, HCFC2, HCLS1, HEBP1, HEBP2, HECA, HECW2, HEG1, HELZ2, HERC3, HERC6, HERPUD1, HES1, HES2, HES4, HEXA, HEXB, HEY1, HGF, HGSNAT, HHAT, HHEX, HHIP, HIC1, HID1, HIP1R, HIPK3, HLA-A, HLA-B, HLA-C, HLA-E, HLA-F, HLX, HMGCL, HMOX1, HMOX2, HOMER3, HOMEZ, HOPX, HOXA10, HOXA11, HOXA3, HOXA5, HOXA7, HOXA9, HOXB2, HOXB3, HOXB4, HOXB6, HOXB7, HOXB8, HOXC10, HOXC9, HOXD1, HOXD8, HOXD9, HPCAL1, HPS1, HRAS, HRH1, HS1BP3, HS3ST1, HSD17B11, HSD17B14, HSDL2, HSPA12B, HSPA4L, HSPB1, HSPG2, HTATIP2, HTRA1, HTRA3, HYAL2, HYI, IAH1, ICAM1, ICAM2, ID1, IDNK, IER3, IER5, IER5L, IFI16, IFI27, IFI35, IFI44, IFI44L, IFI6, IFIH1, IFIT2, IFIT3, IFIT5, IFNAR1, IFNAR2, IFNGR1, IFT88, IGBP1, IGFBP4, IGFBP5, IGFBP7, IHO1, IKBIP, IKBKE, IL10RB, IL13RA1, IL15RA, IL16, IL17D, IL18R1, IL1R1, IL32, IL33, IL33R, IL3RA, IL4I1, IL6, IL6ST, IL7R, ILK, IMPDH1, INF2, INHBB, INKA1, INPP1, INPP4B, INPP5D, INPP5K, INVS, IQCK, IRAK2, IRAK3, IRAK4, IRF1, IRF2, IRF7, IRF9, ISG15, ISG20, ITFG1, ITGA10, ITGA2, ITGA3, ITGA5, ITGAV, ITGAX, ITGB1, ITGB1BP1, ITGB3, ITGB4, ITGBL1, ITM2B, ITPKB, ITPKC, ITPR1, ITPRID2, ITPRIP, ITPRIPL2, ITSN2, JAG1, JAG2, JAK1, JAK2, JAM3, JCAD, JHY, JOSD1, JOSD2, JUN, JUNB, KALRN, KANK3, KAT2B, KBTBD3, KCNAB1, KCNC4, KCNJ2, KCNN3, KCTD12, KCTD21, KDM6B, KDR, KIAA1549L, KIAA1671, KIF13B, KIFAP3, KIFC3, KITLG, KLF10, KLF2, KLF3, KLF4, KLF6, KLF9, KLHDC8B, KLHL22, KLHL24, KLHL29, KLHL35, KLHL5, KLHL6, KRCC1, KYNU, L3MBTL3, LACC1, LACTB, LAMA3, LAMA4, LAMB1, LAMB2, LAMB3, LAMC1, LAMC2, LAMP1, LAMP2, LAMTOR2, LAP3, LAPTM5, LCA5, LDB2, LDLRAD2, LEPR, LEPROT, LGALS1, LGALS3, LGALS8, LGALS9, LHX6, LIFR, LIG4, LIMCH1, LIMS1, LIMS2, LIMS3, LIPA, LIPG, LIX1L, LMAN2, LMF1, LMF2, LMNA, LMO2, LONRF3, LOX, LOXL2, LPAR6, LPCAT2, LRIG3, LRMDA, LRP10, LRP5, LRRC17, LRRC32, LRRC70, LRRC8C, LRRFIP1, LRRK1, LSP1, LTAP1, LTBP1, LTBP2, LTBP3, LTBR, LUM, LURAP1L, LXN, LY75, LY96, LYL1, LYRM1, LYST, LYVE1, MAFF, MAGED2, MAGED4, MALL, MAML3, MAMLD1, MAN1A1, MAN1B1, MAN2A2, MAN2B2, MANSC1, MAP1LC3A, MAP1LC3B, MAP2, MAP3K11, MAP3K3, MAP3K5, MAP3K6, MAP3K7CL, MAP4K2, MAP7D1, MAPK11, MAPK12, MARCHF2, MARCHF3, MAST4, MATCAP2, MBD2, MBD5, MBNL1, MBNL2, MCAM, MCTP1, MDK, ME1, ME3, MECOM, MEDAG, MEF2C, MEGF9, MEIS1, MEIS2, MEOX2, MERTK, MET, METRNL, MFNG, MFRP, MFSD1, MGAT1, MGAT4A, MGAT4B, MGLL, MGP, MGST2, MICAL2, MICALL2, MICOS10-NBL1, MICOS13, MID2, MIEN1, MIMS2, MINDY1, MLIP, MLKL, MLLT6, MMP1, MMP10, MMP11, MMP14, MMP2, MMRN1, MMRN2, MOB2, MOB3A, MOCS2, MORC4, MOV10L1, MPG, MPP1, MPP4, MPV17, MPZL2, MRC2, MROH1, MRPL24, MRPL53, MS4A6A, MSN, MSRA, MSRB3, MSX1, MT2A, MTARC2, MTM1, MTSS1, MTURN, MTUS1, MVB12A, MVP, MX1, MXD1, MXD4, MXRA7, MYCT1, MYDGF, MYEOV, MYH9, MYL12A, MYL12B, MYL6, MYO1C, MYO1D, MYO5A, MYO6, MYO7A, MYOF, MYORG, MYRIP, MYZAP, N4BP2L1, NAA20, NAA38, NAALADL2, NABP1, NADSYN1, NAGA, NAGK, NAGLU, NAGPA, NAGS, NAMPT, NAPA, NAPRT, NAXE, NBL1, NBPF15, NBPF9, NBR1, NCEH1, NCK1, NCOA4, NCOA7, NCR3LG1, NDRG1, NDRG4, NDUFAF3, NDUFB7, NECAP2, NEDD4, NEDD9, NENF, NEU1, NFATC1, NFATC2, NFIA, NFIB, NFIC, NFIX, NFKB1, NFKB2, NFKBIA, NFKBIL1, NHERF2, NHSL2, NIBAN2, NID1, NID2, NIN, NINJ1, NIPAL2, NIPSNAP3A, NKAP, NKAPL, NLRC5, NLRP1, NLRP2, NME5, NMI, NMNAT1, NMRK1, NNMT, NNT, NOD1, NOG, NOL3, NOMO2, NOS3, NOTCH1, NOTCH4, NOX4, NPAS2, NPDC1, NPR1, NQO1, NR2F1, NR2F2, NR3C2, NRCAM, NRG1, NRGN, NRN1, NRP1, NRP2, NRROS, NT5E, NTAN1, NTN4, NUCB1, NUCB2, NUDT14, NUDT18, NUDT2, NUDT4, NUMB, NUPR1, OAF, OAS1, OAS2, OAS3, OPRL1, OPTN, ORAI2, ORAI3, OS9, OSBPL3, OSBPL5, OSBPL7, OSGIN1, OSMR, OST4, OSTF1, P2RX4, P3H1, P3H3, P4HA2, P4HA3, P4HB, P4HTM, PALLD, PALM, PALM2AKAP2, PALMD, PAM, PAPSS2, PARP10, PARP12, PARP14, PARP15, PARP3, PARP9, PARVA, PARVB, PBXIP1, PCDH10, PCDH12, PCDH7, PCDHB7, PCDHGA11, PCDHGA12, PCDHGA2, PCDHGA4, PCDHGB5, PCGF5, PCMTD1, PCYOX1L, PDCD1LG2, PDE10A, PDE2A, PDE3A, PDE4B, PDE4D, PDE7B, PDE8A, PDGFB, PDGFD, PDGFRL, PDK4, PDLIM4, PDLIM5, PDZD11, PDZRN4, PEAR1, PECAM1, PEX11B, PEX6, PFKL, PGF, PHC2, PHETA1, PHETA2, PHF11, PHLDA1, PHLDA2, PHLDA3, PHPT1, PHYKPL, PI16, PIBF1, PIEZO1, PIGB, PIGG, PIGZ, PIK3C2B, PIK3CA, PIK3CG, PIK3IP1, PIK3R1, PIM3, PIR, PITPNM2, PITRM1, PKD1L1, PKHD1L1, PKIG, PLA1A, PLA2G15, PLA2G4A, PLA2G4C, PLA2R1, PLAAT3, PLAAT4, PLAC8, PLAGL1, PLAT, PLAUR, PLCB1, PLCD1, PLCD4, PLCG2, PLCL1, PLD1, PLEC, PLEK2, PLEKHG1, PLEKHG5, PLEKHM1, PLEKHO1, PLEKHO2, PLIN2, PLK2, PLLP, PLOD1, PLOD2, PLOD3, PLP2, PLPP3, PLPP4, PLSCR4, PLVAP, PLXNA2, PLXNA3, PLXNB2, PLXNB3, PLXND1, PMCH, PML, PMP22, PNP, PNPLA6, PNPLA8, PNPO, PNRC1, POLD4, POLK, POLR2J2, POLR2L, POLR3GL, PON2, POSTN, PPARA, PPFIBP1, PPIC, PPM1F, PPM1M, PPP1R13B, PPP1R15A, PPP1R16B, PPP1R18, PPP1R3D, PPP1R9B, PPP2R5B, PPP3CC, PRADC1, PRAF2, PRCP, PRDM1, PRDM8, PREX1, PRIMPOL, PRKCE, PRKCH, PRKD1, PRMT2, PRNP, PROCR, PROS1, PRR14, PRR29, PRR5L, PRRG1, PRSS23, PRSS3, PRXL2A, PRXL2C, PSAP, PSMB10, PSMB8, PSMB9, PSMD9, PSME1, PSORS1C1, PTCHD4, PTGER4, PTGR1, PTGR3, PTGS1, PTGS2, PTPN18, PTPRB, PTPRE, PTPRM, PTTG1IP, PTX3, PURA, PUS10, PVR, PXDC1, PXDN, PXK, QPCT, QSOX1, RAB11FIP5, RAB22A, RAB27A, RAB29, RAB30, RAB32, RAB3D, RAB40B, RAB4B, RAB5C, RABEP2, RABGGTA, RABIF, RAC2, RAET1E, RAI1, RALA, RALB, RALGAPA2, RALGDS, RAMP2, RAP1A, RAP1GDS1, RAPGEF3, RAPGEF4, RAPGEF5, RAPH1, RARB, RARRES1, RASA4, RASGRP3, RASIP1, RASSF2, RASSF9, RB1, RBM24, RBM43, RBMS3, RCAN1, RCN1, RDX, RECK, RELA, RELB, RELL1, RELN, RELT, RENBP, REP15, RETSAT, RFK, RFTN1, RFTN2, RFXANK, RGCC, RGL1, RGS10, RGS11, RGS12, RGS20, RGS3, RGS4, RGS5, RGS7BP, RHBDF2, RHOB, RHOBTB3, RHOC, RHOG, RHOJ, RIGI, RILPL1, RILPL2, RIN2, RIN3, RIOK3, RIPK3, RIPOR1, RIT1, RNASE1, RNASE4, RNASEK, RNASEL, RNF103, RNF14, RNF144B, RNF149, RNF152, RNF181, RNF19A, RNF19B, RNF215, RNF217, RNFT1, RNH1, RNPEPL1, ROBO3, ROBO4, ROM1, RP2, RP9, RPGR, RPL13A, RPP25, RPS27L, RPS28, RPS6KA2, RPS6KA3, RPS6KA4, RPS6KA5, RPS8, RRAGC, RRAS, RSPH3, RSPO3, RTF2, RTL8B, RTN4RL1, RUNX1, RUSC2, RWDD1, RWDD2B, S100A10, S100A11, S100A13, S100A16, S100A6, S1PR1, S1PR4, SAMD5, SAMD9, SAMD9L, SAMSN1, SASH1, SAT1, SAT2, SCARA3, SCARB2, SCARF1, SCCPDH, SCD5, SCHIP1, SCN9A, SCO2, SCP2, SCRN3, SCUBE3, SDCBP, SDCCAG8, SDF4, SDHA, SDSL, SEC14L1, SEC14L2, SEL1L, SEL1L3, SELE, SELENOM, SELENOW, SELL, SELP, SELPLG, SEMA3F, SEMA3G, SEMA6B, SEMA6C, SEMA6D, SERF2, SERINC1, SERINC3, SERPINB1, SERPINB6, SERPINB8, SERPINE1, SERTAD1, SERTAD2, SETD7, SFXN3, SGCE, SGIP1, SGK1, SGMS2, SGSH, SH2B3, SH2D3C, SH3BGRL, SH3BGRL3, SH3BP5, SH3GLB1, SH3PXD2A, SH3RF3, SH3TC1, SH3TC2, SHANK3, SHB, SHE, SHFL, SHLD1, SHROOM4, SIAE, SIL1, SIRPA, SIRPB1, SIRPB2, SIRT2, SKAP2, SLC10A3, SLC10A7, SLC12A2, SLC12A6, SLC16A13, SLC16A3, SLC16A4, SLC16A6, SLC17A5, SLC1A4, SLC22A4, SLC24A1, SLC25A20, SLC25A30, SLC2A4RG, SLC2A6, SLC2A9, SLC30A4, SLC31A2, SLC35A1, SLC35B3, SLC35D2, SLC35E4, SLC35G2, SLC38A10, SLC38A6, SLC39A13, SLC40A1, SLC41A2, SLC41A3, SLC43A2, SLC46A3, SLC47A1, SLC48A1, SLC66A2, SLC7A7, SLC9B2, SLCO2A1, SLFN11, SLFN12, SLFN5, SMAD3, SMAD6, SMAD9, SMAGP, SMARCA2, SMARCAL1, SMIM29, SMOX, SMPD1, SMTN, SMYD2, SNAI1, SNCA, SNCG, SNED1, SNRK, SNTB2, SNX14, SNX17, SNX22, SNX29, SNX3, SOAT1, SOS2, SOX17, SOX18, SOX7, SP100, SP110, SP140L, SPAG1, SPARC, SPATA18, SPATA20, SPATA7, SPESP1, SPHK1, SPINK5, SPNS2, SPOCK1, SPR, SPRYD3, SPSB1, SPSB3, SPTA1, SPTBN5, SQOR, SQSTM1, SRGN, SRL, SRP14, SRPX, SRPX2, SRR, SSH1, SSH2, ST3GAL1, ST3GAL3, ST3GAL4, ST3GAL5, ST3GAL6, ST6GALNAC1, ST6GALNAC2, ST6GALNAC3, ST6GALNAC4, ST6GALNAC6, ST8SIA4, STAB1, STAP2, STARD13, STARD8, STAT5A, STAT6, STEAP1, STEAP1B, STIM1, STING1, STK10, STK17B, STK32B, STN1, STOM, STOML1, STON1, STON1-GTF2A1L, STS, STX10, STX11, STX12, STX5, STX7, STX8, STYK1, SULF2, SULT1B1, SULT1C4, SULT1E1, SUMF1, SUMF2, SUN2, SUSD1, SUSD5, SUSD6, SVIL, SWAP70, SYBU, SYF2, SYNC, SYNE1, SYNE3, SYNGR2, SYNJ1, SYNJ2, SYNM, SYNPO, SYT11, SYTL4, SZT2, TACC1, TACSTD2, TAGLN2, TAL1, TAMALIN, TANC1, TANC2, TANGO2, TAOK2, TAP1, TAPBP, TAPBPL, TBC1D22A, TBC1D3B, TBC1D8, TBC1D9, TBL2, TBX18, TBX3, TCAF2, TCAIM, TCEA2, TCEA3, TCEAL1, TCEAL3, TCEAL9, TCF25, TCIM, TCIRG1, TCN2, TCP11L2, TCTA, TDRD7, TDRD9, TECPR1, TEK, TEP1, TERF2IP, TET2, TEX264, TFEB, TFEC, TFPI, TFPI2, TG, TGFB1, TGFB1I1, TGFB3, TGFBR2, TGFBR3, TGM2, THBD, THBS1, THBS3, THEM6, THRA, THSD1, THSD4, THSD7A, TICAM1, TICAM2, TIE1, TIFA, TIMP1, TIMP2, TINAGL1, TINF2, TIPARP, TIPE1, TIPE3, TK2, TLE2, TLL1, TLN1, TLR1, TLR4, TM2D1, TM4SF1, TM4SF18, TM6SF1, TMBIM1, TMC7, TMCC3, TMED3, TMEM100, TMEM101, TMEM106A, TMEM107, TMEM109, TMEM123, TMEM140, TMEM150C, TMEM154, TMEM156, TMEM171, TMEM187, TMEM204, TMEM217, TMEM219, TMEM234, TMEM255B, TMEM263, TMEM273, TMEM35B, TMEM37, TMEM43, TMEM44, TMEM50B, TMEM51, TMEM59, TMEM62, TMEM86A, TMEM88, TMEM9B, TMOD1, TMOD2, TMOD3, TMSB10, TMSB4X, TMX4, TNFAIP1, TNFAIP2, TNFAIP3, TNFRSF10A, TNFRSF10B, TNFRSF10C, TNFRSF10D, TNFRSF14, TNFRSF19, TNFRSF1B, TNFSF10, TNFSF12, TNFSF15, TNFSF4, TNIP1, TNIP3, TNRC18, TNS1, TNS2, TOLLIP, TOM1, TOM1L2, TOR4A, TOX2, TP53I3, TP53INP1, TP53INP2, TPCN1, TPK1, TPM2, TPP1, TPRG1L, TPT1, TRADD, TRAF1, TRANK1, TRIB3, TRIM16, TRIM21, TRIM22, TRIM25, TRIM3, TRIM34, TRIM38, TRIM4, TRIM47, TRIM68, TRIM8, TRPM4, TRPV2, TRPV4, TSC22D1, TSC22D3, TSC22D4, TSHZ1, TSPAN11, TSPAN13, TSPAN14, TSPAN15, TSPAN18, TSPAN9, TSPO, TST, TTC13, TTC28, TTC29, TTC3, TTC39A, TTC7B, TTLL1, TUBA1A, TUBA8, TUBB6, TWF1, TXLNB, TXNDC11, TXNDC5, TXNIP, TXNRD2, TYK2, TYMP, UACA, UAP1L1, UBA7, UBASH3B, UBE2B, UBE2D4, UBE2J1, UBTD1, UBXN1, UBXN6, UEVLD, UFC1, UGGT2, ULBP2, UPP1, UROD, USE1, USHBP1, USP18, USP3, UTRN, UVRAG, VAMP3, VAMP5, VAMP8, VASH1, VAT1, VCAM1, VEGFC, VEPH1, VGLL4, VIM, VPS11, VPS13C, VPS16, VPS28, VPS29, VPS37B, VPS50, VPS9D1, VSIR, VWCE, VWF, WASHC3, WBP1L, WDFY4, WDR13, WDR47, WFS1, WIPF1, WIPI1, WLS, WNT9A, WSCD1, WWTR1, XIRP2, YAF2, YJU2B, YPEL2, YPEL5, ZBTB16, ZBTB20, ZBTB38, ZBTB4, ZBTB47, ZC3H12C, ZCCHC24, ZDHHC1, ZDHHC13, ZDHHC14, ZDHHC24, ZEB1, ZEB2, ZFHX3, ZFP36, ZFPM1, ZFPM2, ZFYVE1, ZFYVE28, ZHX1, ZKSCAN1, ZMAT1, ZMAT3, ZNF25, ZNF251, ZNF337, ZNF366, ZNF436, ZNF438, ZNF446, ZNF467, ZNF518B, ZNF521, ZNF524, ZNF624, ZNF688, ZNF79, ZNF792, ZNF800, ZNF862, ZNFX1, ZSWIM8
